Gene lists read by software from the paper's tables and supplementary files (Rummagene). Names were converted to human gene symbols, whatever the organism studied; row order is not kept.

Genes (7): PFKP, NDUFB1, IDH2, COX5B, ALDOA, NDUFA2, PRKACA
Column: fonc-14-1456071.nxml-Table_1-Gene

Paper: PMC11628955
